Paper: PMC2358878
Gene lists read by software from the paper's tables and supplementary files (Rummagene). Names were converted to human gene symbols, whatever the organism studied; row order is not kept.

Column: 1471-2350-9-27-S1.xls-Supplementary_Table_2-Supplementary_Table_2_MLPA_specific_synthetic_probes
Caption: segmental duplications and all subtelomeres, named HSBA (Hot-Spot-BAC-Array). BACs were selected from the Sanger **1**  Additional file 1Distribution of BACs in the array HSBA (Hot-Spot-BAC-Array). The data provided includes all the BACs analyzed in the array HSBA  Click here for file
Genes (9): UNG, ALDOA, KIAA0586, MTREX, PTGDS, SPN, ARID4A, COL27A1, FGF3
